Paper: PMC12502407
Source: Rummagene, which extracts columns of genes from supplementary tables. Genes are given as human symbols even where the study used another organism, and not in the table's order.

Column: 13073_2025_1534_MOESM3_ESM.xlsx-Sheet1-Gene_s
Genes (58): ATRX BAP1 BRCA1 CCND1 CCNE1 CDC73 CDK4 CDKN2A CDKN2B CIC COL2A1 CTNNB1 DNMT3A EED EP300 ERBB2 ERCC2 FGFR3 FH GNAQ HMGA2 IDH2 KIT KMT2C LATS1 MAP3K8 MDM2 MET MTAP MTOR MUTYH MYC NBN NF1 NF2 NFKBIA NOTCH1 NRAS PALB2 PDGFRA PIK3CA PMS2 PPM1D PTCH1 PTEN RB1 SDHB SETD2 SF3B1 SMARCA4 SMARCB1 SMARCE1 SUZ12 TERT TNFRSF14 TP53 TRAF3 VHL
